Paper: PMC12837285
Source: Rummagene, which extracts columns of genes from supplementary tables. Genes are given as human symbols even where the study used another organism, and not in the table's order.

Column: 12872_2025_Article_5423.nxml-Table_3-Gene
Genes (7): APOA1, APOB, APOE, B2M, GAPDH, ITGA2, LPL

Column: 12872_2025_Article_5423.nxml-Table_5-Gene
Genes (5): APOA1, APOB, APOE, ITGA2, LPL
